Paper: PMC7330432
Source: Rummagene, which extracts columns of genes from supplementary tables. Genes are given as human symbols even where the study used another organism, and not in the table's order.

Column: main.nxml--Symbol
Caption: (map05224). The MalaCards database was further retrieved to search for known breast cancer-related genes (**Table 1**)  The Known Breast Cancer-Related Genes (Top 10)BRCA2CHEK2RAD51PIK3CABRIP1CDH1PALB2ATMBARD1TP53
Genes (10): BRCA2, RAD51, BRIP1, PIK3CA, CDH1, CHEK2, TP53, BARD1, PALB2, ATM
